Source: Rummagene, which extracts columns of genes from supplementary tables. Genes are given as human symbols even where the study used another organism, and not in the table's order.

Genes (15): ALX3, ANGPTL3, ANKH, BHMT, CBS, COMT, CPT2, CYP3A5, GCDH, PAOX, PPM1K, SLC13A5, SLC7A5, SLCO1B1, TDO2
Column: bmjment-27-1-s001.pdf-0-Unnamed_0

Genes (8): CPS1, GCKR, LIPG, PEX5L, RNF167, SH2B3, SLC16A9, SLC6A20
Column: bmjment-27-1-s001.pdf-1-Unnamed_0

Paper: PMC11448235
